Paper: PMC9708595 (part 24 of 25)
Source: Rummagene, which extracts columns of genes from supplementary tables. Genes are given as human symbols even where the study used another organism, and not in the table's order.

Column: 41380_2022_1621_MOESM2_ESM.xlsx-S1-gene_sets-PIxNeural_Progenitors
Caption: All **1**  Supplementary tables
Genes (263): ESPL1, BEND3, NEMP1, TFDP2, HNRNPH3, MAGT1, YBX1, SLIT2, RCC1, SRSF1, CENPI, VEZF1, ATAD5, AGO1, ZNF521, PLXNB2, SKIDA1, NTN1, SALL4, RFX2, E2F1, GRB10, CDK6, HPN, FGFR2, HNRNPM, POLD3, RBBP4, CHAF1A, ZNF541, WIZ, PBX2, LRP2, SALL1, GEMIN8, SMARCE1, TCF7L2, TRIP13, RND3, CDH6, SYNCRIP, RPSA, EBF2, MBTD1, GLI3, ZC3H12C, NUP205, BAZ1A, ITGB8, TTC28, TRAF4, HNRNPA0, ISY1-RAB43, DKC1, ZNF362, RFX4, CNOT9, MCM6, NXN, PLK1, FST, ZNF503, TERT, TCOF1, ZFX, KIF4A, MEX3A, SUV39H2, PITX2, RNF2, ZNF462, RPS14, PCNA, TRAF2, CHD1, INTS15, EED, ERCC6L, RCC2, PLAG1, E2F5, SKP2, MUC5B, ZBTB2, PHF21B, ZBTB10, RPL7, ZNF219, MYT1, ACTL6A, RPS19, DENND2B, HNRNPH1, FLNC, FOXJ1, RPS6, CTNNA1, FOXP4, PARD3, RACK1, NECTIN2, FBXO5, RPL8, QSER1, TEAD1, GMEB2, PRDM16, RAD21, TOX3, UBE2I, DHX9, HOMER3, KIF11, GPR143, TNPO1, CBLB, RPS10, PTBP1, HSF2, RAI14, HNRNPK, MID1, REST, CCNA2, TOPBP1, PLAGL2, RAVER1, G2E3, NONO, ZNF865, RORC, DYRK1B, ZNF217, RPS18, DMRTA2, OTX2, SMAD5, SLIT1, USP3, HIPK2, E2F7, SETBP1, ATOH8, ZBTB12, CBX2, EFNB1, NPM1, HMGB2, EMX2, C1orf226, CHD7, PABPC1, ZNF516, SEPHS1, HNRNPF, CECR2, MAPKAPK2, RAN, TFAP4, EPHB2, LHX5, USP1, PPAT, NDC1, NOTCH2, NAP1L1, FNDC3B, TOP2A, CCNJ, GABPB1, SP2, IGF1R, COL5A2, TPX2, E2F3, DBF4, KIF23, DLL1, CCND2, RIBC1, MSI1, RPS11, NUP85, ZNF629, ONECUT2, PIGA, MEIOC, COL2A1, RPL18A, NACC1, GJC1, PIK3AP1, LIN9, NUDT21, ERG, TLE3, KDM5C, SUPT16H, PLAGL1, HIC2, TAF4, SCRIB, CBX5, SF3A3, MEX3D, SSRP1, SFRP1, ATAD2, RPS7, TP73, MLLT10, ZNF710, LEF1, MACROH2A2, SF3B3, SNRPA1, SMC2, NOTCH1, IGF2BP1, IGF2BP3, WNT5A, CELSR1, ZNF24, SOX4, DDX21, RPS5, CBX1, CTDSPL2, SRSF7, ZNF146, NCAPG2, SOX9, SRSF3, RRM1, TRA2B, YAP1, NASP, FOXB1, EGR3, RPS3, PTK7, EIF4A3, TSKS, MN1, GRHL3, EXT1, FBLN1, EZH2, SOX13, HELLS, SEMA4C, TUBA1B, LMX1A, YBX2, CDK1, NRK, POLA1, CAD, FOXN1, RPL18, SHH, MMP14, HAS2

Column: 41380_2022_1621_MOESM2_ESM.xlsx-S1-gene_sets-PIxNeuroblasts
Caption: All **1**  Supplementary tables
Genes (347): LRFN4, PIK3CD, LHX9, KDM6B, ZNF462, SIX3, CAMSAP3, ABHD17C, EOMES, IGF2BP1, SMARCAD1, SMARCC1, GDF6, PCNX3, NOVA1, ZNF521, GSE1, ZBTB12, IGF1R, RPS19, DDX21, THSD7A, SEMA4C, ARK2C, ZNF319, CDH2, MEX3A, DHX9, ZKSCAN1, DACH1, SCUBE1, DDX39B, CCNJ, MAGEL2, CORO1C, BNC1, TUBB2B, QSER1, KIF26B, DCAF15, OTX2, USP42, MN1, ACIN1, AGO1, PHF21B, NOVA2, IRF6, LEF1, EZH2, GPRIN1, ZNF710, ST18, SPAST, NYAP1, RBM15B, TFAP2D, BCL2L1, ZBTB17, SCRIB, NECTIN2, PIAS4, PHF21A, HAUS7, ZMIZ1, KLF12, SIM1, CLIP2, UBXN7, MTCL2, ZNF618, MSI1, LDB1, KDM2B, ZNF292, NRF1, CARM1, CACNG8, POU2F2, INTS15, LRCH2, ILF3, ZFHX3, SCRT2, SALL4, ENAH, NCBP3, DCC, YBX2, PTK7, FADS2, VPS37D, SKIDA1, HOMER3, SMARCC2, ARID1A, ATP11C, DICER1, BEND4, RAD54L2, NR6A1, ZFPM2, NR2F2, TOPAZ1, MDGA1, ZBTB2, SMARCE1, BRSK1, RNF2, TRAF4, LMX1A, CSK, ZSWIM6, TNRC18, GJC1, FOXB1, KCNH4, DDX17, PDZRN3, TNPO1, SEMA3F, EIF4A1, CELSR3, KDM1A, SCN3A, BRD3, IP6K2, E2F7, RBM5, PITX2, TTC28, DCLK2, ZNF827, POU2F1, SCUBE3, GDF11, NRK, RNF38, MUC5B, CEP170, DYRK2, JARID2, NF2, SALL1, CASZ1, ZBTB34, MACROH2A2, ZC4H2, PHF2, NCOA5, NR2F1, HSF2, GMEB2, RND3, ZNF362, BRWD3, GTF2IRD1, KHDRBS1, FRMD5, DCHS1, MARK4, MLLT1, EPHB1, UBE2I, MAP2, RBM4, NR4A2, ZNF407, CTBP1, TAF5, RPL7, FIGN, RUVBL2, DPYSL3, ZNF609, SYNCRIP, ARID2, ATXN7L3, ASXL3, BEND3, ADGRL2, TRIM67, WNK2, PLAGL2, USP3, LCK, RACK1, RBFOX2, RAVER1, TOX3, MNT, KDM4A, MOSPD1, DBF4, AUTS2, PATZ1, RPS10, PBX2, ELAVL4, TAF4, MID1, KIAA1549, CBLB, DLG5, MED12, UBN2, WDTC1, ZNF628, HNRNPH3, MAP4K4, ZNF219, FOXO3, BANP, HNRNPH1, EHMT1, DMRTA2, RUNX1T1, SESTD1, NASP, UNK, APC2, TRIM71, FRMD4A, RNPS1, LHX5, LCORL, HNRNPA0, C3, ZNF503, FOXP4, FAM171A2, ZNF629, LIN9, EEF2, ZC3H7B, TP53BP1, TERT, CSNK1G2, PLXNA1, CRMP1, FBXL19, MYC, POU3F2, TXLNA, PHIP, XPR1, SPATS2, TUBB, FNIP2, TRIM24, CHD4, MAP1B, MLLT3, ANO8, VASP, RBM41, TFAP2B, CSNK1E, TUBB3, BCOR, GATA2, PODXL2, CCAR2, HIPK2, ZNF512B, MEIS2, ZNF711, TCF7L2, RAI14, RBM6, RANBP10, TLE3, SOBP, ZFHX4, ZFHX2, DPYSL5, FAT4, HDAC7, EPHB2, TTBK1, VEZF1, LYPLA2, NOL4L, EBF1, ZNF423, NXN, LRFN3, TOP2B, TUBA1A, KMT2B, DPF1, SMARCA4, DLL1, YBX1, CBX2, VCAN, MEX3D, SMARCB1, CLASP1, EMX2, LMTK3, RPL18, HECW1, CHD7, EBF3, BACH2, PARD6B, BAZ2B, ZNF496, STK40, RPL15, ZNF608, TFAP2A, SOX4, ONECUT2, DDX4, DPF2, SETBP1, SIPA1L2, LIMK1, PHF6, SSBP3, WIZ, MBTD1, TRIB2, ULK1, EBF2, RBPJ, MYO16, PHC1, TET3, HIC2, SOX13, MYT1, PAX6, DBN1, ACVR2A, SRGAP1, MTF2, ATAD2B, APEX2, TNRC6C, PPP1R37, IGF2BP3, MAML3, LRFN1, SMARCD1

Column: 41380_2022_1621_MOESM2_ESM.xlsx-S1-gene_sets-PIxOligodendrocyte_Precursor
Caption: All **1**  Supplementary tables
Genes (251): IGFBP3, ITGB8, NLGN2, JMJD1C, TSHZ1, NEMP1, LHX2, ADAMTS6, PKN2, ANTXR1, FYN, BCL6, GRID1, DUSP6, WIPF1, USP24, CFAP47, VEZF1, ZC3H7A, MALT1, LRRTM3, ZNF362, CHD7, NFKB1, ANKRD11, SIK2, LAMC1, POU2F1, SOX5, HGF, OMG, SLITRK1, MDGA2, MAP3K8, MSI1, PREX1, TIAL1, MAZ, ADAM17, SCRIB, NLGN3, CALCRL, DSCAML1, AKAP13, MYT1, FBN2, CACNG8, UPF1, PCF11, ARHGAP31, DDHD1, SOX13, PHLPP1, KAT6A, NR4A3, MTSS2, TERT, RUVBL2, ZFP36L2, NCOR2, TPX2, CARD11, ZNF516, REV3L, NOTCH1, G2E3, PCGF1, E2F1, TP73, ETV5, NECTIN2, MMP16, ZNF462, COL11A1, WIZ, CHAF1A, MAP3K1, FANCB, ZNF367, ZNF521, JAG1, MARK2, SLC35F1, PTPRZ1, HEXIM1, NF1, EOMES, FERMT2, PPP4R3A, NFATC2, SAMD4B, CLIP2, ASTN2, ZEB1, TNPO1, KIF4A, KIF13A, SIPA1L2, FOSB, TLN1, SCUBE3, RARG, TOPBP1, MTCL2, ITPKB, QSER1, SOX6, MEPCE, SAMTOR, CCND2, MYC, SNX18, BRWD3, SRSF6, ACE2, NKD1, PLCB3, TRAF6, CIC, ABCD1, FBXO5, CSK, IL2RG, ESPL1, RAVER1, SPRY2, TOB1, SPRED1, SPATS2, ZNF219, ZEB2, TJP1, EZH2, CADM4, RELL1, RFX2, AP2A1, SLITRK3, NR2E1, CCND3, SLC29A1, NAV1, DOT1L, PLPP3, EPS8, SP2, CCNA2, VCAN, HELLS, TOP2A, XYLT1, PDZD2, DDX39B, MORC4, TOPORS, RNF144A, ATAD2, PRKD2, CASK, STAT3, ZNF503, INTS6L, FADS2, KLF4, TCF4, ARRDC3, ZBTB2, ATAD5, FLT3LG, ELFN2, BMP4, HNF1B, CDC73, GRK2, CREB3L1, NCAPG2, INHBB, ZCCHC24, TNFRSF1A, ARNT, TIPARP, SLC44A1, CCNL1, DSCAM, HAS2, LHFPL3, IRF1, RRM1, IKZF2, DNMT1, CBFB, LRRC1, KDM3A, PROX1, PNRC1, NFIB, FCHO2, TRIO, GRID2, RBM20, CTDSP1, ELFN1, MCM6, TRAF4, EDNRA, TNS3, DOCK9, ANKRD28, GIT2, ASIC1, CSNK2B, PPP4R1, ZNF496, KIF11, CASKIN2, NFIA, EYA1, ZMYND19, LYN, PCDH1, LRP1, RCC1, TASOR, ERF, POLA1, MMP14, DLL1, PIAS4, PTK7, C1orf226, PRRC2A, LRRN1, KMT2D, KMT5B, ZFX, FOXG1, MOB1A, MYRF, SRF, UNK, SNX1, CDH6, ZNF704, CENPI, FZD4, E2F7, PDGFRA, TMEM132B, NRF1, SOX10, LENG8

Column: 41380_2022_1621_MOESM2_ESM.xlsx-S1-gene_sets-PIxOligodendrocytes
Caption: All **1**  Supplementary tables
Genes (245): TOB1, BICD2, SLC71A1, TMEM39A, DAAM1, NFATC3, HDAC5, G2E3, ITGB8, RUVBL2, NFKB2, FRMD4A, ANKS1B, FNTA, INTS6L, SBF1, FMNL2, CD81, GCLM, ATG4A, EML1, SLC12A2, ERBIN, PHC1, ZNF281, AGPAT3, TSC22D4, PMP22, ARHGAP23, FZD5, RNF144A, ACAP2, MTF1, RAVER1, SPATA2, SOCS6, RELA, ADD1, MICAL3, FERMT2, FOXJ1, WDR20, NF1, PREX1, WASF2, MITF, GLUL, DHX37, TFDP2, CDYL, INF2, RPS6KA5, MAP4K5, NKD1, GNA12, KMT5A, PAK2, DERL2, SIK3, PICALM, STAT3, CADM4, MYO9B, FGFR2, CTNNA1, CASKIN2, TRAPPC10, NCOR2, SRCIN1, RELL1, CTR9, MYRF, SLC20A2, HMGCS1, SEMA4D, PTK2, TLN1, NFASC, ADAMTS2, EPB41L2, WIPF1, KIF1B, ETV6, ABCA2, RAB10, PRKDC, SEPTIN7, PPP1R16B, ZNF280C, PDGFC, MAST3, PCGF1, TBC1D10B, PIAS4, KMT5B, SOX10, KAT2B, LRRC1, EHD1, AGPS, ELOVL6, FYN, OMG, NSDHL, PLP1, HOMER3, SCD, LPCAT3, KDM6A, CNP, SLC44A1, MINK1, SH3KBP1, ETV1, FAR1, HSD17B10, ZNF536, DIP2B, GAB3, ANKRD28, KIF13A, FBXL5, PRPS2, ANKIB1, TNS3, YPEL2, ARHGEF2, AP2A1, SH3GLB1, SALL1, STAT1, MAP1A, DAAM2, ROCK1, PIK3C2B, LRRN1, FRYL, ARRDC3, SAMD4B, HERPUD2, LCORL, PPARD, MAPK8IP1, RIBC1, SCRIB, GARRE1, PAK5, ZBTB1, CSNK2B, SNAP23, RAB7A, XRCC6, ATXN1L, CTPS1, HMGCR, DOCK9, MTCL2, PIGA, PACS2, SQLE, CYTH1, HHIP, ADAM17, ZCCHC24, LRRC8B, WNK1, TSPAN14, TTYH1, RRAS2, MAP4K4, MAGT1, SEMA6A, ABL1, PKNOX1, REST, SYMPK, PARD3, BCAR1, HIPK2, ATRN, TJP1, FASN, ELOVL5, CSF1, FRMD5, RASSF8, ITCH, CWC15, IPO13, DNM2, GRK2, ST18, ACACA, RICTOR, SLC2A1, CLDN11, SLAIN1, CDC37L1, RALGPS1, ASXL2, CTDSP1, CDK19, SLC38A2, P4HB, ESRP1, SLC4A2, ITPK1, SNX18, DLG1, AGO3, VMP1, MOSPD2, TULP4, BMP4, RASGEF1B, MAZ, STK39, ZEB2, EPHB1, FBN2, FIGN, PHLPP1, MDM2, BAZ2B, RBL2, SYT11, ERF, ELL2, LIMCH1, PRICKLE1, BMP2, HSF5, TRAF2, PROX1, TRAF6, MAP7D1, MTM1, FBXO32, RIMS2, SEMA6D, SORT1, SLC6A8, EBP, ITGB1, PIM3

Column: 41380_2022_1621_MOESM2_ESM.xlsx-S1-gene_sets-PIxOxytocin_and_Vasopressin
Caption: All **1**  Supplementary tables
Genes (146): ATG4B, EFHC2, NR0B1, GCLM, CFLAR, ITGB1, CPEB1, NODAL, SPDEF, MORC4, EEF1G, CACNA2D1, PRMT1, MCF2, G6PD, GRHL3, HERPUD1, PLXNC1, ETV3, INSYN2B, ZNF483, FLT3LG, TFCP2L1, STX1B, UFD1, LSAMP, FAF2, XRCC5, GRHL2, MOB1A, TFE3, ASIC2, PDE8B, GABRB1, RPL4, PDIA3, HUNK, HSPA8, TRAM1, PRLR, XPO4, RPL3, CLUH, CREBRF, FOSL2, XYLT2, ESR1, STIP1, USP11, ERP44, ADAM23, NR1H3, NPAS4, EIF1AX, KCNMB4, SAMD4A, PTGER4, PSMD13, SYNRG, HSPD1, STAT3, HPRT1, SLC4A8, FGF10, BMP4, COG3, RXRA, DDX3Y, TM9SF2, RPL10, ARMCX4, FLT4, HSF5, SCUBE3, DDX4, ACHE, POU3F2, EIF4A2, GRID2, MGAT1, MEOX2, BRS3, FAM120C, PHF1, PSMD14, CNTNAP5, BCL3, GABRA2, SEMA3A, USP27X, SLIT2, ANGPT1, DHX37, FBXO3, LDB2, MAGEL2, SND1, PRKDC, STAT5A, CREB3L1, PRPS1, SMAD5, BICDL1, ECE1, PSMA5, KLHL15, SPCS2, MEIOC, OPN1LW, STAT5B, TMEM185B, FIGN, KCND3, APEX2, NRK, FEZF1, PIM2, COPB2, SLC41A2, AR, CLCN5, P4HB, FNDC3A, CNNM2, GRB10, KCNK12, PSMC5, GPC3, TRPC5, SLC25A14, ARFGEF3, ZNF541, CCT7, SIM1, HSP90B1, SLC7A1, SCFD1, ARAF, AGO2, FOXP4, TENM1, IGSF1, SLC9A7, COPA, ARID5A, MAML3

Column: 41380_2022_1621_MOESM2_ESM.xlsx-S1-gene_sets-PIxpyramidal_CA1
Caption: All **1**  Supplementary tables
Genes (418): SND1, CAPZB, CDKL5, ATP1A3, DAB1, GRID1, TSKS, CACNA2D1, XYLT1, FBXW7, RBFOX1, NR4A3, PIK3CB, CSMD1, RASA1, MAST3, NBEA, AR, SIPA1L1, ROR1, PPP3CB, SUPT6H, RAPGEF5, PCDH19, PTK2, KCNJ3, ACTR2, ASAP2, RAB11FIP3, GCM1, ADGRB1, SLC8A1, SENP2, LINGO1, ATP2A2, RASGEF1A, BRINP1, GABRB1, CACNA1E, MAGI2, STRN4, KIT, PTGS2, ARHGEF2, HUNK, SYP, SNPH, S100PBP, ARPC4, NALF1, KCNV1, MAPK8IP3, TWF2, ZBTB18, FBXL16, PCNX1, FBN1, NFIB, NAV3, PLK2, CDH11, ATRN, HK1, PYGO1, SPTB, FGF10, MRAS, RAI1, GRIA3, MTMR12, WDR45, ZBTB38, TP63, CORO1A, LDB2, ARID1B, NMT1, CHM, RBBP7, DUSP6, BAHD1, ZC3H12B, BCR, SEPTIN6, WDR7, GNAI1, TP73, PPP1R12A, DLGAP1, GIT1, RTN4RL1, IQSEC2, MAP4K5, CDK17, ASH1L, NRXN1, DLGAP2, ETV1, PPEF1, JPH3, RAE1, HECTD2, GREB1L, CLSTN1, RB1CC1, TCF4, KALRN, OSBPL6, KCNMA1, CPE, PPFIA3, TAMALIN, NUMBL, BCL11B, UNC13A, GDA, XK, NLGN3, RFX1, EEF1A2, AKAP13, GPM6A, NTRK3, ADCY2, BMAL1, FBXO41, MRTFB, LRRC7, EPHA4, GABRA1, ITPR1, ZFR, RUNX2, HNRNPLL, ILDR2, FAM135B, SVOP, GRM5, PTK2B, LRRC4C, CAPZA2, CPEB1, PRKAG2, NCOA1, PRKCG, OLFM1, MAPK1, GK, DLGAP4, FNIP1, MRTFA, LRRC4, SCHIP1, LRFN1, TENM3, CYFIP2, SLC17A7, CHRM3, GRAMD1B, SYN1, SPEG, LMTK3, HCN1, TAOK1, ZFP91, SLIT1, NRP1, ACTR3B, DOCK9, NPAS2, SHANK1, C2CD2L, ARF5, LZTS1, DMXL2, TRPC5, ATP2B3, PLXNA1, DIP2C, WT1, RELB, PDE4A, KCNJ4, TRIM9, PCDH1, ADGRB2, FKBP8, RGL1, SPHKAP, RTN4R, CNKSR2, ZNF281, CHD3, SLC12A5, BRINP2, ADGRB3, LHX2, MYT1L, SLC16A2, GNAQ, MTMR1, DLG3, CDK5R1, LZTS3, ATP2B1, USF3, RYR2, ABHD17C, MAPK8IP2, OTUD7A, STXBP5L, EPHA7, CAMK2A, ANKRD34A, BCL11A, DAGLA, ZMAT2, SCN8A, INHBB, DNAJB14, ATP2C1, DYRK2, GRIN1, WASF1, NEUROD2, GRIN2A, SPTAN1, KCNH3, CACNG8, DMD, KCNK12, KLHL3, SEPTIN9, ATP1B1, TGFB2, HIVEP2, KLHDC3, WNT9A, TRIM2, GPC4, NR3C1, ACTR3, NRIP1, PPM1E, TENM2, MET, ZBTB16, NFIX, B4GALT6, ADD2, JAK1, SYNPO, AKAP11, MEF2D, ADGRL3, KDM4B, SLC4A8, CRIM1, BRPF1, UBE2E2, MINK1, LMTK2, FRMPD4, CAMKV, UBR3, DAPK1, PRKDC, PPFIA2, PRKCB, FBN2, PHF20, SORT1, PPP1R37, PTPRA, ACTN1, CAMTA2, PPP1R9B, MBD5, MAP1A, DNM1, SLC8A2, INHBA, XKR4, SCUBE1, TSPAN5, ANKS1B, NOS1, GABRA5, ARPC2, DSCAML1, PLXNA4, HS6ST3, MYO16, NOL6, HOMER1, PLCL2, TRIM71, FEZF2, PHAF1, PPP3CA, CSNK1A1, CPEB4, AGAP2, SLITRK1, GRM7, CNIH2, BRAF, SCN2A, STXBP5, ELK1, ARHGEF9, AAK1, PACSIN1, SIPA1L3, SYNGAP1, PRR14L, R3HDM2, CELF5, BSN, CHRM1, GRIN2B, ATL1, CELSR2, HSPH1, RASGRP1, BCL6, CELF2, CACNG3, KCNB2, JPH4, UNC79, RARA, TENM4, CYFIP1, CDC40, ZEB2, ADCY1, DGKI, ADCY9, NCDN, SATB2, ZBTB20, PPP1R7, LEMD3, PRMT8, RGS7BP, DNAJC13, GABBR2, ELFN2, HIVEP3, RGS19, GABRB3, FOXG1, MDGA1, KCTD16, SKIL, RAB11FIP2, HCFC2, CYP46A1, IFNGR2, TTC7B, PSD, HDAC9, GABRA2, ROCK2, CRACDL, ARHGAP21, CBX6, GRIA1, PLS3, GSE1, UNC5A, SLITRK3, KCNA4, USP1, SPATA2, RTF1, GLS, NEDD4L, CHRM4, ACAP2, FOSL2, PHLPP1, NCKAP1, GRIA2, PORCN, ADD3, EXT1, BHLHE40, KCNQ2, NELL2, MEGF9, STIM2, RAPGEF2, CAMK1D, FAM171A1, FRY, CTNND2, RASGRF1, HSPA12A, RPS6KA4, YWHAZ, TBL1XR1, P4HA1, GPRIN1, PRICKLE2, DMTN, HTATSF1, THRB, WBP11, ADAM23, PRKCE, EGR3, IP6K2, GATAD2B, PLCB1, TMEM132B, KCNB1

Column: 41380_2022_1621_MOESM2_ESM.xlsx-S1-gene_sets-PIxpyramidal_SS
Caption: All **1**  Supplementary tables
Genes (351): BSN, KLC2, WSB2, STXBP5, SEPTIN5, KCNB1, SRCIN1, FBXO41, SEPTIN6, ACTN4, FCHO1, RASGRP1, PDE4A, DOCK3, DAGLA, ELL2, ARHGEF17, ADCY1, CDK17, FEZF2, FAM135B, E2F1, THRB, SNPH, CUX2, HOMER1, DNM1, SATB1, RAB6B, NCDN, ZFYVE9, ADCY2, CNKSR2, HGF, GRIA3, ANKRD34A, TP63, WDR45, NOL4, AGAP2, CHRM3, PRKCE, PAK5, NEUROD2, HK1, SLITRK1, ARHGEF2, CDK19, SOX5, SRPK2, SORT1, SMAP1, LRRC4C, KCNJ3, PLCL2, PRICKLE2, RTN4R, MEF2D, CBX6, LRRC8B, SYP, OLFM1, CLSTN1, SHANK1, TRIM9, SNAP25, EEF1A2, EFNA5, CAMK1D, MAPK1, TAMALIN, HLF, CNTNAP5, HECW2, MEGF9, ZNF367, ZBTB34, ACTN1, DUSP6, KCNK12, PKNOX2, GPM6A, CACNG3, GNL1, CACNA1I, PPEF1, SCN1A, HECW1, CORO1A, SCUBE1, ZNF296, CHM, MRTFB, ARHGAP25, ARHGEF9, HDAC4, RAI14, NRXN1, KCNMA1, DLGAP2, SLMAP, KCNMB4, RASGEF1A, CHRM4, APBB1, ROCK2, NECTIN3, PLXND1, COL5A1, NALF1, SLC17A7, ATP2B1, STX1A, LZTS3, TMEM132B, DLGAP3, DLGAP1, MRAS, ATG13, EGR3, PRICKLE1, FBXW7, DLG1, HSPA12A, RPS6KA4, ZFPM2, HSPH1, MAP1A, HIVEP2, ZNFX1, SVOP, BRINP2, GRIK5, CELF2, ARHGAP44, FST, TSHZ3, KLHL3, GNAI1, FHIP1B, PRKCB, UNC5A, PACSIN1, PIP5K1C, BCL11A, GRIN2B, ETV5, RGL1, MAGI2, PITPNM2, SCHIP1, PTPRK, SEMA3A, KCNJ4, SLC39A10, UNC13A, NR2F1, BMAL1, STAT6, ZBTB7A, RYR2, RAP1GDS1, CACNA1A, CYP46A1, LHX2, ATP6V0D1, ARHGAP32, GABRA1, LINGO1, RORB, PRMT8, PCDH1, SPEG, STRN4, SATB2, FRMPD4, LPGAT1, NRIP1, MAPK8, ATRNL1, DENND4A, R3HDM2, RBFOX1, SLC8A2, SIPA1L1, SCN2A, TMEM132D, HS6ST3, PRKCG, WASF1, CDKL5, GRIA2, CSMD1, TMEM178B, UNC5D, WNT9A, STXBP1, NLK, SYNPO, ATAD2, CAMK2A, COL6A1, CHRM1, JPH3, LRRC4, IL1RAPL1, ZMAT2, CCNE1, RAB11FIP2, DGKI, FGF14, LZTS1, KLHDC3, ASAP1, STXBP5L, DMTN, RAP1GAP2, LRFN1, FBXO45, FOXN1, TWF2, STX1B, GRM4, ATP1B1, FBXL16, EPHA4, BRINP1, CRACDL, NCKAP1, SEPTIN7, INF2, KCNV1, MTMR12, C2CD2L, PIK3R1, MINK1, NR4A3, OMG, KALRN, ZBTB18, ADGRL1, CADM3, MAST3, RNF126, GLS, NPAS4, GABRB3, RPS6KA3, PSD, HERC4, ATXN1, PTK2B, GRM7, GABRD, UBR3, KCNQ5, LGI1, CDH6, GK, CELSR2, TRIM3, AP2A1, GABBR2, SYNGAP1, CYFIP2, TSKS, EXT1, PORCN, RASGEF1B, SYN1, PPP3CB, LRRTM3, RGS7BP, ATP1A1, MAN1A2, ATP2A2, PTK2, PTPN4, NFIX, GRIN1, ACTR3B, VMP1, RAB11FIP4, SULT4A1, NELL2, GDA, FAM131B, BRSK2, ATP2B2, STRBP, INPP4A, PDE8B, PPP1R12A, RAB6A, ADGRB2, ILDR2, CAMK2G, NWD2, CACNA2D1, PMEPA1, ATG9A, TANC2, FBXO32, MDH1, NAV3, LRRC7, CDK5R1, DLG3, CAMTA2, ADGRB1, PDZRN3, SPATS2, HIVEP3, SYT7, PPFIA3, MET, FOXG1, DCLK1, TTC7B, PPP6R1, PPP3CA, OTUD7A, GRAMD1B, LMTK2, PRPS2, NEGR1, KCNA2, ADCY9, SCN8A, TSPAN5, DPP10, PCSK2, TBX22, TBR1, NPAS2, RAB3A, SLC12A5, PLCB1, RTN4RL1, ELK1, GRIN2A, ARF5, KCTD16, PITPNM3, ERC2, SPHKAP, ITPR1, INHBA, KCNH3, IQSEC2, PTGS2

Column: 41380_2022_1621_MOESM2_ESM.xlsx-S1-gene_sets-PIxRadial_glia_like_cells
Caption: All **1**  Supplementary tables
Genes (209): DAG1, FANCB, SEPTIN9, LHX5, TENM3, ITGB8, TOPBP1, PLXNB2, CASKIN2, PLAG1, TDRD1, AMOT, KDM3A, RACK1, EPHB2, EPHB1, VEZF1, CYP26B1, SCRIB, SHH, SEMA6A, MMP14, PTBP1, SLIT2, SMAD5, CECR2, SEPTIN11, E2F1, KIF11, MEX3A, TEAD1, SRSF3, ERF, NTN1, COL2A1, NEMP1, NOTCH2, SNAP23, TOPAZ1, HECTD2, RPSA, TTC28, NPAS3, COL5A1, CCND3, MAGT1, CHD7, COL5A2, CBX1, FLNC, SOX9, FADS2, ANGPT1, NR2F1, POLA1, ZNRF3, CNTFR, BMPR1A, REST, PTCH1, GDF6, NFIB, JAG1, IGF2BP3, FNDC3B, RPS10, GLI2, EXT1, SFRP1, NXN, NCAPG2, PCNA, VCAN, MCM6, FOXN1, NR4A3, RFX3, CENPI, ZNF219, ATAD5, SOX13, MAPKAPK2, FBXO5, DMRTA2, CARD11, RFX4, POFUT1, RPS18, ZNF24, USP1, TRIB2, ACTL6A, CHAF1A, GRB10, SMC2, GRHL2, PLPP3, FGFR1, CCNA2, BNC1, SETBP1, DBF4, NFIA, MSN, MID1, MSI1, CCND2, NTN4, E2F7, LIN9, USP49, KIF4A, SKP2, TOP2A, SALL1, HMGB2, LRFN1, IGF2BP1, HELLS, ZBTB12, HSD17B10, CDK6, RP2, PHEX, MAML1, RAN, WNT5A, WEE1, SPDEF, PARD6B, E2F5, RRM1, EDNRA, HAS2, SLIT1, INHBB, NOTCH1, QSER1, PHF21B, NECTIN2, SEPHS1, NPM1, G2E3, HNRNPF, ATAD2, ARHGEF6, TFAP4, SUV39H2, FST, GCM1, TPX2, ZNF521, TTYH1, MUC5B, GREB1L, KIF23, PTK7, SOCS6, TSPAN14, ZCCHC24, LRRN1, TFAP2D, CELSR1, PDLIM4, RARA, DCHS1, PLK1, TRIP13, CDK1, GPC4, SLC1A3, LRRC1, RCC1, TCF7L2, DENND2B, CBX2, PREX1, YAP1, WWTR1, NASP, ESPL1, NUDT21, MRGBP, PRDM16, OTX2, ZNF217, BAZ1A, ANTXR1, DAAM2, FJX1, FOXJ1, GJC1, HOMER3, PTPRZ1, CTNNA1, FOXB1, NDC1, SOX6, CAD, EZH2, PAX6, RPL18, EFNB1, NOS1, CDH2, RND3, XYLT1, TEAD3, LRP2

Column: 41380_2022_1621_MOESM2_ESM.xlsx-S1-gene_sets-PIxSerotonergic_Neuron
Caption: All **1**  Supplementary tables
Genes (311): EP400, RNF2, BZW1, CELF5, RAD54L2, EN1, TDRD1, SFMBT2, EIF4A1, CSNK1D, SPAST, ZNF292, TRIB2, PRKAR2B, KIAA1549, SAE1, FAXC, NYAP1, GATA2, SGTA, KIF26B, GRM4, APC2, PRRC2B, HNRNPH3, HS6ST3, ESRP1, PCDH19, MEX3D, TUBA1B, HAUS7, L1CAM, SMARCAD1, PARD6B, ZNF618, NSD2, SESTD1, NWD2, ZMIZ1, TFAP2B, CDKN2AIP, MYT1, FGD5, JAKMIP2, MMP16, REV3L, NUP153, SEC61A1, LRP8, MAGEL2, MKRN1, MAP4K4, NECTIN2, KLF7, BRD3, CSNK1E, CARD11, ERCC6L, LRCH2, SCN3A, GRIN2D, SSH2, KDM4B, TUBB2A, DCC, KCNK9, ATAD5, KHDRBS1, WDR5, SRSF3, EIF4G2, KCNH4, ARK2C, VPS26B, TNPO1, GTPBP1, PCNX3, AGAP1, MAGED2, SNRPA1, FAM171A2, HDAC2, NOL4L, HMX3, USP27X, CADM3, JAG2, USP10, CDH8, XPO5, GDF6, SMAD2, ZNF536, ASH2L, LSM12, ZNF711, STAU1, ASIC1, MAOA, YBX1, RACK1, ZBTB12, KIF2A, REXO1, TP53BP1, DIS3L2, CAMSAP3, MCMBP, XPR1, NR2F2, FAM193A, PLXNA1, NF2, ANKRD52, HMGCR, MNT, DPYSL5, SUGP2, ZFHX4, DEDD, MAP2K6, TUBB2B, CCT4, FBL, HECW1, RND3, NCOA5, CDH2, PURG, SEPTIN5, KDM2B, FBXL19, GPC3, FANCB, ZMYND19, PPM1G, ASIC2, JARID2, NSDHL, ELAVL4, HMGCS1, CORO1C, RB1, BEND4, GPRIN1, TRAF4, TOX, PTBP2, CAPZA1, L3MBTL3, SCAMP1, MLXIP, RAVER1, GRIK2, MAPRE1, EPHB2, SS18L1, TRIM67, PSD, TRAF3, ACVR2A, DEF6, JPH4, TRIM46, PAK5, LIMK1, DDA1, MTCL2, PPRC1, UBFD1, ELFN2, DCHS1, MORC2, MAP1B, TET1, ASXL3, CEP170, HIRA, BICDL1, MTSS1, TOP2B, COPS3, NEGR1, PABPC4, CCT5, UCHL1, ZNF512, SEMA4C, RRAS2, ZNF319, DPYSL2, MCM6, RPS6KA3, CHMP6, MAOB, SH3KBP1, PTPRM, ELAVL2, LATS1, IFNGR2, RPS6KA6, GLRA2, NCAM1, GAB2, SPEN, TRERF1, DDI2, KDM1A, TRIM28, LCORL, INSYN2B, MAP3K2, USP42, RAPH1, CCAR2, RALA, MAP4K1, B4GALT5, SOX4, RAB11A, ARF4, CACNA1A, TUBB3, PHF2, ZBTB37, TFAP4, ADNP, GCH1, TRIM71, TUBA1A, PPP1R8, ZNF496, RBMX2, OFD1, ANKFY1, ZC4H2, PYGO1, DICER1, SH3GLB1, RASSF8, DCAF15, JMJD6, NOVA2, FYN, SRGAP1, BAZ2B, TUBB, REEP1, ZNRF1, AGO1, MAP2, UBXN7, PSMA7, TNFSF13B, TTYH3, ACACA, WSB2, DACH1, EEF1G, PLXNC1, DPF1, SMARCA1, PCDHGC4, CHAMP1, PACS1, ZBTB10, RBFOX2, GAB3, KLF6, NKAP, IKZF2, SFRP1, DNAJC2, PHF6, PRKCD, DPYSL3, ILF2, CRMP1, RNF19B, BACH2, ZFHX3, KCNB2, CNTFR, MOSPD2, FNIP2, FZR1, MET, GABPB1, STMN2, RGS19, AHR, TRIM27, TP63, HIC2, ERC2, ZNF512B, MEX3A, FRYL, PCDHAC2, WNK3, FBXO42, NPAS3, MACROH2A2, DAAM1, SMAD1, RBM41, INSYN2A, ZBTB21, POU2F2, AKT1, PPP2R2B

Column: 41380_2022_1621_MOESM2_ESM.xlsx-S1-gene_sets-PIxStriatal_Interneuron
Caption: All **1**  Supplementary tables
Genes (258): PLCB1, AAK1, FAM169A, IQSEC1, RORC, ATF7, ATP6V1B2, B4GALT5, HNRNPH2, NFIX, CDK16, PHF1, SFRP1, CLOCK, ARAF, LCOR, SYP, IL1RAPL2, DUSP6, TIAM1, STAU2, ANK1, CACNA1A, PDE4A, ARRB1, FGF9, SOBP, SLC12A5, TNFSF13B, RGS7BP, F8, ERCC6L, CCNE1, BMPR2, PITPNA, KDR, MDH1, ARHGEF6, THSD7A, CPEB3, KCND3, ASIC1, PTPA, SNAP25, ERBB4, ATAD2, ARHGAP44, MITF, GGT7, GRIN2D, SRGAP3, LPGAT1, FLT3LG, SRCIN1, MDGA2, LNPEP, SLC9A6, GRIA1, TLN2, DNM1, DPP10, PITPNM3, AMIGO1, PPARGC1A, PURA, MGAT5, PCDHGC4, CORO1C, ELFN1, SPTB, DLX6, SHE, KLHL29, ZBTB43, TMEM108, CLPX, KCNA2, TEK, PHF20, NDUFS7, HSPA9, NXPH2, SYT14, RTN4R, SLC4A8, PPP1R7, ZBTB4, NFATC2, PLXNA4, NEGR1, PCGF5, STXBP1, ZNF367, PPTC7, NKRF, HPRT1, LGI1, TIPARP, DLC1, HS6ST3, ACE2, NOS1, ATP6V0B, FLT4, STX1B, ADCY1, SRPK2, LRRTM3, ENG, PYGO1, TMEM164, DLL4, PDHA1, MAFB, TENM1, EEF1A2, GALNT13, EPHA7, HDAC4, SIPA1L2, CHRM4, THRB, SOX6, LHX6, SLC6A8, NFIB, FOXF1, TENM2, IL2RG, DRD1, CNTFR, KCNH2, KCNC1, ST18, GABRD, EFNA5, CHM, OGDH, PPP2R5B, MEF2A, PRKCE, SNAP91, SLC6A1, KIRREL3, NDFIP1, UBE2K, JAK1, DR1, SLC38A5, ARFGEF2, DLGAP1, EPHA4, PMEPA1, TGFB3, ZC3H12B, VWC2, ETV1, SLC38A1, ARHGAP5, AKAP11, RAB3A, DLG3, KIF1A, RBM15, ATP1A3, ATP5F1B, ELAVL2, SRGAP2, SLC25A5, DLX2, SPTBN4, ROBO2, SLC32A1, SGIP1, SLC29A1, PCDHAC2, KIRREL1, SLC7A3, PIK3CA, OLFM1, C6orf136, NMNAT2, RAPGEF5, NPAS4, DLX1, KCNJ4, SKP2, TRPS1, CACNG2, GNL3L, SPHKAP, ADCY2, TTBK2, KIT, CIT, HDAC9, LATS2, CACNA2D2, STXBP5L, PTPRM, ABHD8, SP9, SULT4A1, GPC3, AZIN1, ASTN2, CSMD1, PROX1, MTSS2, MTM1, WEE1, NHS, PACSIN1, KLF12, PJA1, RAPGEF4, NRG2, PRPS1, VDAC1, TCF4, PTPRT, NECTIN2, PPM1E, ACHE, SNRK, HCN1, FLT1, ZNF536, FRMPD4, ATP6AP1, RARB, ATP5F1A, FLI1, ADAMTS6, LRRC4, SCN1A, HHIP, RNF17, ATP1B1, MOSPD1, DLGAP2, LIMK1, ZIC3, PTPN4, CLSTN3, UGCG, EIF4A2, RHEB, CEPT1, AHR, MAPK8, RAB3GAP2, FRMD5, PSMB5, PANK4, CACYBP, ARX, GABBR2

Column: 41380_2022_1621_MOESM2_ESM.xlsx-S1-gene_sets-PIxVascular_Leptomeningeal_Cell
Caption: All **1**  Supplementary tables
Genes (228): PLPP3, COL11A1, DERL2, NCSTN, FGFR1, TEAD3, NFAT5, PPARD, VASP, NDC1, NR1H3, DDX4, MYC, RARB, LAMC1, PMP22, SP3, PRDM1, ARHGEF6, MAP3K1, ATF7, STAT6, SERPING1, FLNA, SCARF2, COL6A1, SKI, AGO3, TMEM39A, ACTN4, ARHGAP31, NR3C1, P4HB, RELL1, ROR1, EFNB1, WWTR1, COL4A1, TLE1, COL1A2, PRKD2, RRAS2, TFAP4, ZNRF3, CSF1, ZCCHC24, SNAP23, ATP13A3, GLI2, WNT5A, LMNA, PDGFRA, TLN1, PDZD2, RBL2, CTDSP1, BMP4, COLEC12, ETV6, DENND2B, FOSB, ALDH1A1, CECR2, DYRK1B, ABL1, GPC4, ENG, HEXIM1, LRP1, KMT5B, SNX18, CYP26B1, ZIC2, CDC14B, PRR12, TMEM164, NOTCH2, RAI14, CDK6, TNFRSF1A, TRAF2, LATS2, KLF4, ADAMTS6, LZTS1, ZFP36L2, COL5A1, NHS, TIPARP, EFEMP1, RPS6KA4, MAP3K8, COL12A1, SEPTIN9, SP1, ECE1, TRAM1, NKD1, SEC61A1, RBPMS, UVRAG, ARNT, ZIC3, RARG, RARA, EPB41L2, TBX18, CDC73, HLF, FBN2, DEF6, IRF1, TRIM71, MAGT1, EFNB2, RUVBL2, FBN1, EDNRA, MITF, KIRREL1, YAP1, STAT1, ITPKB, ADAM17, TMEM204, PCGF1, ERF, CFLAR, TFAP2B, ADD3, PDGFRB, LOX, BCL6, FURIN, FOSL2, NRK, SYNPO, REST, SVEP1, PLCB3, MAP3K3, FNIP1, FOXC1, WIPF1, SEPTIN11, NR2F2, COL5A2, RGL1, NFIA, PRPS2, MYH9, MAFB, NR2F1, GRK2, PTBP1, BCL3, DPP8, FERMT2, IL13RA1, GPC3, ZBTB20, SLC20A2, ABCD1, NFKB1, ITGB1, ARHGAP29, CCND3, FZD4, EGR3, SLC29A1, COL4A5, GLUL, MAOB, PTGS2, DUSP6, CREB3L1, EYA1, IL6ST, EBF2, COL3A1, ANTXR1, IQGAP1, SLC30A10, TRAF6, STAT5A, LYN, NFKBIZ, FLT3LG, JAG1, DAG1, ADCY5, NECTIN2, SALL1, BHLHE40, LEPR, FBLN5, ZIC1, BMP2, FGFR2, MMP14, FBLN1, PRCC, SCUBE1, NUP98, RBM20, HERPUD1, CALCRL, DDI2, SPTY2D1, INTS6L, ADAMTS2, PDZRN3, FLNC, SH3PXD2A, PPFIA1, SIPA1L3, ZNF541, NAF1, P4HA1, PNRC1, ARID3A, ZNF217, TJP1, SLC1A3, COL1A1, TTC17, RDH10, FOXO1
